Paper: PMC13715784
Source: Rummagene, which extracts columns of genes from supplementary tables. Genes are given as human symbols even where the study used another organism, and not in the table's order.

Column: pnas.2605261123.sd01.xlsx-DEGs_after_Lhx2_overexpression-Symbol
Genes (363): ACAN, ACKR1, ACOT11, ACTA2, ACTG2, ADCY1, ADGRV1, ADRA1B, ADRB2, AGXT2, AK6, ALB, AMN1, ANK1, AOC3, APC, APOF, ARHGEF39, ARMC3, ARX, ASS1, AVPR1A, B3GALT9, B3GNT4, BARX1, BGN, BLK, BMPR1B, C1QA, C1QB, C1QC, C1orf232, C5AR1, C5orf34, CA13, CAAP1, CCDC112, CCDC166, CCDC171, CCK, CCN3, CCN4, CD36, CD3E, CDH13, CDKN2C, CEP78, CETN3, CFAP418, CFTR, CHAD, CHD1, CHGA, CHGB, CHN2, CHRDL1, CHRDL2, CHSY3, CLTA, CNGA3, CNMD, CNRIP1, CNTLN, COL25A1, COL28A1, COL3A1, COL9A1, COL9A2, COL9A3, COLEC10, COLEC11, COX7C, CPLANE1, CRYAB, CSPG4, CTSS, CWC27, CX3CR1, CYP4F11, DEFB4A, DHFR, DHX29, DIMT1, DMRTB1, DMXL1, DNAAF19, DNAH12, DNAH5, DNAI4, DOK2, DSG1, DTWD2, DYNC1H1, ECRG4, ELP1, EPYC, ERCC6L2, ERMN, ESPN, FABP5, FAM110C, FAM151B, FAM162B, FAM163B, FAM167A, FAM174A, FANCC, FAT4, FBN2, FBXO4, FCER1G, FES, FGD4, FGFBP2, FOCAD, FOXA1, FOXA2, FOXE1, FRY, FSD1L, FUT9, FXN, GADD45G, GAL3ST1, GATA6, GCM1, GPNMB, GPR37L1, GRHPR, GRK7, GSG1, GSTA4, GTSF1, H1-0, HAND1, HAPLN1, HAUS6, HBA1, HBE1, HEPACAM, HERC2, HINT2, HNMT, HOPX, HPGDS, HSD17B2, HTR1D, HTR2B, HTR2C, IFI30, IFITM5, IFT74, IHH, IKBKE, IL17REL, IL18R1, INIP, INSYN2B, IPO11, IRAG2, IRF7, ISL1, ITGB2, JAKMIP3, KATNAL2, KCNA3, KCNK17, KCNMB2, KHDRBS2, KIAA0825, KIF24, KLHL35, KMT2A, KRT5, LECT2, LEPR, LHFPL3, LHX2, LIG4, LIX1, LMOD2, LPP, LRP1, LRP2BP, LRRC55, LRRC7, LUZP2, LVRN, LY86, MAP3K9, MAP4K1, MATN1, MATN4, MBD2, MED18, MEF2B, MFAP3L, MFSD2B, MINAR1, MMP27, MMP28, MOCS2, MOV10, MRPS30, MSH3, MSTN, MT-ATP8, MT-CO1, MT-CO2, MT-CO3, MT-CYB, MT-ND1, MT-ND2, MT-ND4, MT-ND4L, MT-ND5, MT-ND6, MTREX, MUSTN1, MYBPC2, MYH7B, MYO1G, MYOM3, NCF4, NDUFS4, NEU4, NEURL1, NINJ2, NIPAL2, NOG, NOL6, NRIP3, NRROS, NRTN, NSG2, NT5DC4, NUDT12, NUGGC, NUP155, NYX, OBSCN, OPTC, OR51E2, OSTN, PAK6, PANX3, PAPSS2, PAQR7, PDCD1, PDCL2, PHOSPHO1, PIGG, PKDCC, PLAA, PLEK2, PLTP, PMEL, POLN, POLR1E, PPDPFL, PPIP5K2, PPP1R42, PRDM16, PSCA, PTCH1, PTGDS, PYROXD2, QRFPR, RAB37, RAD1, RAP1GAP, RASD2, RASGRF1, RASL11A, RDH8, RELN, RFX4, RGS18, RGS5, RHAG, RHOBTB3, RHOV, RLN3, RNF213, RORB, RPS23, RUNX2, SALL3, SASH3, SBSPON, SCIN, SCUBE1, SCUBE2, SCX, SHISA6, SKIC3, SLC16A3, SLC1A1, SLC1A6, SLC30A8, SLC46A2, SLC4A1, SLC6A1, SLF1, SMAD2, SMOC1, SMPD3, SNORC, SNPH, SOX5, SOX9, SP5, SPI1, SPINK5, SPTLC1, SRFBP1, SRP19, STMN3, SULF1, SUSD1, SUSD5, SYNE2, TACR1, TAS1R3, TCF21, TDO2, THBS1, TMEM175, TMEM215, TMEM45B, TMEM82, TNFSF15, TNMD, TNN, TNNC1, TNNI2, TNNT3, TNRC6B, TPPP3, TRAF3IP3, TRDN, TREM2, TRIM63, TRPV4, TTN, TXN, UBAP2, UBR4, USH2A, VAV1, VCAM1, VCAN, VCP, VIL1, VLDLR, VWA3A, WDFY4, WDR36, WFIKKN2, WNT2, WNT2B, WNT3, ZAR1L

Column: pnas.2605261123.sd01.xlsx-Overlapping_DEGs-Symbol
Genes (127): AMN1, APC, ARHGEF39, ASS1, BARX1, BGN, BLK, BMPR1B, C1QA, C1QB, C1QC, C3AR1, CCDC112, CCN5, CD36, CDH13, CETN3, CLTA, COL15A1, COL25A1, COL3A1, COL9A2, COLEC10, COX7C, CTSS, CWC27, CYP4F11, DEFB4A, DHX29, DIMT1, DMXL1, DNAAF19, DSG4, ECRG4, ERCC6L2, FAM174A, FAT4, FGD4, FRY, GADD45G, GRHPR, GTSF1, HAND1, HAPLN1, HBA1, HBE1, HERC2, HINT1, HTR2B, IFI30, IFITM5, INIP, KEL, KIAA0825, KIAA1958, KMT2A, LECT2, LIG4, LMOD2, LPP, LRP1B, LRRC7, LVRN, LY86, LYRM7, MAP3K9, MED18, MINAR1, MMP27, MOCS2, MRPS30, MT-ATP8, MT-CO1, MT-ND2, MT-ND4, MT-ND4L, MYO1G, MYOM3, NAT8, NDUFS4, NOL6, NRTN, NYX, OBSCN, PANX3, PLIN3, PLTP, PMEL, POLN, POLR1E, PRDM16, PTGDS, RAD1, RDH8, RELN, RHOBTB3, RIMOC1, RPS23, SCUBE1, SCUBE2, SCX, SHISA6, SKIC3, SLC1A1, SLC30A8, SMOC1, SMPD3, SNORC, SOX5, SOX9, SREK1IP1, SRP19, SULF1, SUSD5, SYNE2, TCF4, THBS1, TMEM215, TNMD, TNNC1, TNNI2, TNRC6B, TPPP3, TXN, VCAN, VCP, VLDLR
